Source: Rummagene, which extracts columns of genes from supplementary tables. Genes are given as human symbols even where the study used another organism, and not in the table's order.

Genes (160): SMARCA4 CLEC11A PUM1 TSPO BCAR1 SLC12A4 MKNK1 MYO1E FAM131B KCNH6 PLA2G15 ING4 HDAC6 GSDMB KCNN1 ATXN7L1 COL24A1 TNRC6C PLXNB1 PRKCB R3HCC1 VPS26C TK2 PSRC1 ZNF638 PER2 APBA2 B4GALT4 ZNF557 C1R EGFL7 RBM4B RTN4RL1 DTNB MADD NAA20 MCFD2 TP53I3 LZTS1 MAPK8IP3 AMT DPH1 SEMA6D KCNH2 CLASRP GYS1 RHOG ACIN1 LPIN1 ZBTB7B MDH2 TEAD3 DOK7 PRXL2C SDHAF3 ZNF83 MAP7 C1orf226 CSTF2 DYNC1H1 PUF60 TEX10 BTN3A3 SOSTDC1 SUPT5H THOC6 EPC2 TUBB4A EEF1B2 SNRNP200 MORN1 TRABD RNF43 PTDSS2 RRP1 LRRC8D SEPHS1 HIRIP3 OCEL1 SCYL1 ZNF213 NFATC2 SEMA4G FLACC1 ZDHHC11 XPO6 RPL13 PEX14 HOXD10 HRAS SYNE2 TOM1L2 CRIP1 DMKN ZNF398 LAT HSPBP1 ORMDL3 NOXA1 AFAP1L2 TRMT2A PIK3R3 PTPN12 NDRG4 NAT14 POLR1C WDR33 NOL4 VSTM2A MEIS2 SORBS1 PYROXD2 CCDC127 MED24 RBP4 AASDH CBLL1 ATG13 ARHGEF19 TOX4 DBI POLR1G OPTN LOX CSGALNACT2 MYCBP2 MBNL3 NDUFAB1 ATF3 CCDC184 ATP1A1 ASCC3 NR3C1 TMEM185A FYRD1 TCF7L2 GYG2 DSP SLC26A9 DLG3 REP15 RDH5 EDARADD CLEC10A FHIP2A ZNF747 HPCAL1 FBXO2 AOPEP TMEM250 CMKLR1 FBXO24 MARK3 MAZ TRIP12 ALDH3B1 PRR14 EWSR1 DDB2 PCDHB5
Column: Table_8.XLSX-RBPs_hyper-Unnamed_11
Caption: hypermethylated regions yielded 113 candidate RBPs, whereas the hypomethylated regions yielded 102 candidate RBPs (**Supplementary Table S8**)  Click here for additional data file

Genes (108): HNRNPA1 RBM5 HNRNPL NOP58 FBXW7 AUH TARDBP DDX42 YTHDF2 YWHAG SLBP IGF2BP1 HNRNPK CSTF2T CPSF6 SRSF7 ADAR FKBP4 RO60 RBFOX2 XRN2 SMNDC1 HNRNPM PCBP2 LIN28A FBL MSI2 SND1 SRSF3 YTHDC1 SLTM FUS NOP56 YTHDF1 EIF4A3 NPM1 NONO U2AF1 U2AF2 FXR2 WTAP ZC3H7B TRA2A GNL3 BUD13 RBM6 RTCB ELAVL1 EIF4G2 DICER1 EWSR1 EIF4G1 TIA1 PUM2 PTBP1 LARP4B HNRNPU UPF1 DKC1 SF3B4 DGCR8 LIN28B FXR1 CAPRIN1 TIAL1 KHDRBS1 SF3A3 KHSRP IGF2BP3 ILF3 AGO1 METTL14 IGF2BP2 DDX3X AGO4 TNRC6A LARP7 SRSF1 WDR33 HNRNPUL1 LSM11 RBM10 TARBP2 SBDS HNRNPC METTL3 TAF15 NCBP3 SRSF10 SAFB2 BCCIP AGO3 QKI CPSF2 FMR1 GTF2F1 MSI1 RC3H1 RBM47 RBM22 MOV10 FAM120A RBM27 CNBP SRSF9 ALKBH5 PRPF8 AGO2
Column: Table_8.XLSX-RBPs_hyper-Unnamed_17
Caption: hypermethylated regions yielded 113 candidate RBPs, whereas the hypomethylated regions yielded 102 candidate RBPs (**Supplementary Table S8**)  Click here for additional data file

Genes (26): SYNPO PPP1R3F LY75-CD302 TSPAN13 KRT222 PHF3 PRG4 HDX SPOCK3 HPGD KIF20B MORF4L2 HEATR5B PTAR1 EDC3 TMIGD3 UGT1A6 MDM4 INTU ANKRD28 INTS6 UFM1 PTBP1 ATG5 AQP3 B3GALT2
Column: Table_8.XLSX-RBPs_hypo-Unnamed_11
Caption: hypermethylated regions yielded 113 candidate RBPs, whereas the hypomethylated regions yielded 102 candidate RBPs (**Supplementary Table S8**)  Click here for additional data file

Genes (98): U2AF1 EIF4G2 HNRNPM SND1 SRSF1 DICER1 YWHAG SF3A3 METTL3 HNRNPC U2AF2 LIN28B CPSF6 UPF1 ZC3H7B EIF4G1 SBDS YTHDF1 SLTM XRN2 RBM6 MSI1 NOP56 ELAVL1 NPM1 LARP4B FKBP4 IGF2BP1 PCBP2 SLBP HNRNPA1 YTHDC1 ADAR SRSF10 DDX3X GNL3 HNRNPK NCBP3 SAFB2 HNRNPUL1 TNRC6A TIA1 CAPRIN1 FXR2 BUD13 TRA2A RBM47 RTCB FUS CSTF2T FXR1 EIF4A3 GTF2F1 FBL AUH AGO3 DGCR8 RO60 RBM5 TARDBP METTL14 SMNDC1 MOV10 NONO FMR1 YTHDF2 LSM11 SF3B4 WDR33 LARP7 BCCIP PTBP1 RBM10 DDX42 PRPF8 SRSF3 HNRNPL AGO2 IGF2BP3 TAF15 HNRNPU AGO1 CPSF2 TIAL1 FBXW7 FAM120A KHDRBS1 SRSF7 RBFOX2 IGF2BP2 MSI2 SRSF9 NOP58 LIN28A RBM27 RBM22 EWSR1 CNBP
Column: Table_8.XLSX-RBPs_hypo-Unnamed_17
Caption: hypermethylated regions yielded 113 candidate RBPs, whereas the hypomethylated regions yielded 102 candidate RBPs (**Supplementary Table S8**)  Click here for additional data file

Genes (1610): SLC35A2 SBNO2 DLC1 BIN1 MAPKAP1 TP53I3 OCEL1 SRRM2 CRIP1 DTNBP1 PCBP4 CMYA5 NOP9 PCBD2 UTY MCEE MDGA1 RAB36 SAP25 OCLN PDSS1 ELOB FOXN1 COL23A1 NR1H2 ZNF454 RSPRY1 UFD1 CHEK2 ZNF638 SMARCA4 STRN GMPR2 SLC22A6 SLC18A1 GPR161 NTRK3 SEMA3B GPR142 BRPF3 LILRB1 PIK3IP1 RGS3 ISOC2 RHOU ST7L SPPL3 TNFSF13 DRG1 MOB2 RBFOX1 SP5 AFTPH PAQR4 CDCA8 ALPL RNF138 OPRM1 ENOSF1 SCAMP5 PLEKHA8 METTL14 CYREN SKAP2 CEACAM18 PRKAR1A SARDH RPL39L SUPT16H PES1 CCNY LEMD2 EPDR1 PLXNB2 UBR1 SETD1A ASL JADE1 OTOF DPP9 ELP1 COL4A4 ARCN1 CAPN5 OTUD1 TRERF1 CBX4 SPATA22 SUCLA2 FBXO2 FOXP2 ARMC7 OCIAD2 ACAT2 MLLT10 CLCC1 GNAQ PHACTR3 FNBP1L NBPF3 GLUD1 TPD52L1 PHF23 CCDC7 ZNF7 NUDCD2 SMIM7 GPR101 USP19 ZNF135 TICAM2 BCAS3 FZR1 SYNPO SPINK4 ANK3 CDHR5 RUFY1 CIMAP1A SPRED1 WRNIP1 B3GNT5 CCDC28B BMAL1 UBL4A CNTD1 HIBADH GLT8D1 PDIA5 UNC50 FAAP20 TCF4 RBM42 OLFML1 PRRG4 TEAD2 SLC35E2B CACNG4 IHO1 DENND4C SLC18B1 KLRD1 PPP2R5E PCCA COQ10A GUCY1A1 HSCB NOXA1 ITPA CTNND1 NR1I3 TMEM208 PAX1 GLDC ZNF595 ALCAM SLC39A1 HS6ST3 ZNF706 HYI MEF2B PPARD ZNF714 SYTL1 LAMB3 ARHGAP36 EP300 SP100 ITPK1 INVS DUSP26 ANAPC11 SH3BP1 NAPRT ACOT2 ATXN10 APLP2 RFXANK DRC7 DDX59 TUT7 RREB1 ALDH1A1 IQGAP2 HOXA1 ANXA11 GTF2I MX1 SULF2 KAT6A KRT3 LTV1 KCNQ5 KCNN1 SMIM12 SIX5 BUD13 SDK1 RASEF METAP1 TMEM171 FYRD1 ZNF823 MSLN BCAR1 ST3GAL6 CCDC120 TLE4 PFKL ZC3H13 PBXIP1 FAAP24 FAM174B ZNF544 AK3 DPM3 RBPMS FAM47E KDM4A HPRT1 ADAP1 KLF5 CMSS1 POGZ PTPN12 IFT20 SOSTDC1 IL1A FSCB ADAMTS19 GARIN4 USF1 MMAB SMG9 ZNF737 TVP23A SMARCA2 ZFP36L1 SACK1B NCOA3 METTL21A GATA4 TBX3 TSNARE1 TMEM9B ARFGEF1 PDAP1 ATF3 PPIL2 RPL28 PHF6 H1-7 RNASEH1 STON2 STAU2 MARCHF5 COMMD5 RAB3B SH2B1 ZNF575 SZRD1 PCBP2 BAD CSDE1 MAPK3 HIRIP3 SPCS2 JMJD7-PLA2G4B CEPT1 GTF3A CD3D DNAJB5 KRT19 PDE8B DARS2 KIFC3 ZBTB35 H2BC11 CALCB ARNT2 CCNT2 BCL11A LAT POLD3 ENG CATSPER2 ABCC3 ATP8B1 RDH5 TSC22D1 HMGCS1 CLSTN3 COA5 TPO HMG20B CCNI2 VDAC1 ECHDC2 HHLA2 PDE8A RPH3A CLIC6 FAM107B PLPP2 PPARGC1B SMC4 PPP1R37 RPS14 CAPNS1 PDE4DIP ZNF302 LCMT1 DNMT1 DPF2 ZNF195 CSTF2T TOM1L2 FOXJ1 TMEM221 LRRC28 DYNC1H1 INTS10 DTX3 SH3YL1 TRIM29 CCDC167 PLBD1 DSP PBX3 SPAG1 JOSD2 TUBB RPP38 CLXN PROM2 CYP11B1 TTI2 KDM5D OSGEP IL18BP NME4 AZIN1 FKBP1A PRH2 LAT2 PI4KB BHLHE40 CACNB4 SUMF1 KYAT1 AHI1 CD163 NDRG1 SRRM5 TULP4 MR1 TIMM9 AGAP3 TBC1D4 MATN4 DISC1 TRIM39-RPP21 ARID1B SLC9D1 ZC3H7A HOXC6 MED13 RIPOR2 LRRC8E MDK SPG11 ECRG4 SNAP25 THPO EFCC1 DRD1 ZBTB32 SELENOS TMEM200A GRAP2 B4GALT2 CST1 VOPP1 RFT1 P2RX2 ARMCX2 SAFB UBA7 TRAK1 TBC1D20 ST6GAL2 DOCK1 SHISAL2B SMAD7 PEX10 NUDT18 UBE2E2 MORN1 YWHAB DNMT3A ARRDC2 CAST VILL CD63 MSX2 NHERF2 SLCO2B1 GSTM1 PAF1 TPD52 SLC1A2 NEBL HOXC11 EXOC4 FZD10 PTOV1 PRXL2C CBLC SPI1 PFKP SPATA9 BAIAP2 STK17A ABHD11 RCAN3 MAPT HSP90B1 NCS1 ZNF765 PDGFRB CERS5 FRMD3 GOLGA3 SERHL2 CHST9 CCSER2 ADH1C OVCH2 EMSY MYO1F KCNH2 COX7A2L OAS1 NCBP2 MOGS LRRC59 TCAF1 SULT6B1 PSMD14 SLC25A10 TMEM150C NEDD4L EML2 VSIG2 ZNF18 MSANTD3 COLEC12 CAPN8 FXYD3 TMEM250 NDUFB5 RAP1GAP ZNF615 DRD4 ACSS2 SLC14A1 PITX2 SCFD2 ISOC1 AKT2 ARHGEF5 RCN3 AARD PIGC CNOT8 BRAT1 H2BC3 IGFBP2 IL34 LARP1B SMOX ERAP1 RGMA LRPPRC MAP3K10 GSTM5 LGALS8 PRR15 CARHSP1 OSGEPL1 KLF7 PAK3 ACAA1 ANKFY1 PRELP OR52K1 EGFL7 PTCH1 PLK2 DEFB124 COL14A1 GTF2E1 IDH3G CANX IGSF21 GSS PPM1A PALM2AKAP2 RBM4B TACSTD2 DUOXA1 TP53BP1 APLNR AUH CARD11 TBC1D8 TCF12 KANSL1 TMEM101 TYW3 POP5 UBE2D3 CREBBP RIC8A CCDC22 MAGI3 SLC19A1 FBN1 NRG1 GPRASP1 MRPL4 ZNF662 RBBP6 QRICH1 COA4 PCP4L1 GIT2 ASPSCR1 STX10 RAC3 XPO6 MRPS11 ZNF727 LARP4 MKNK1 SAXO2 EXD2 HIPK2 IDH3B TMUB2 TMEM216 FBLN1 TRPC4AP HABP4 ECM1 MXRA7 SULT1A1 BABAM1 JKAMP PDCD11 ING4 GPBAR1 DMAP1 RAD23A ABHD5 PAX2 TPD52L2 KIF9 FGF10 ACOXL GTPBP3 ACER2 DGCR8 AARS2 TRAPPC5 FURIN SLC12A7 PCYT2 HCFC1R1 LY6G5C HLF FSCN2 PCDHGB7 C1QA STUM DNAJB12 RASSF5 CRACDL EPS15L1 PRDX5 PRTN3 SHC2 KDM5B KRT8 PDZD7 RRP7A ENPP7 ZNF480 TMEM131 APOA2 ID1 CABP1 APCDD1L PCID2 SAMD10 CD164 USO1 ARHGEF2 ZBTB7B NHP2 PLEKHH3 CAT SCAMP4 RBMS1 FAM171A2 TBL1X RNF145 PYCR1 CRTAC1 SLC25A51 CTNNA1 EPB41L2 ATP8B4 HSD17B8 AMZ2 TRIOBP LMX1B FBXL7 ASTL DHPS KCNQ2 URI1 GJB5 CMTM7 BAIAP3 RCC1 FAM151A STXBP2 TMEM185A TNNT3 PRAME GPATCH8 TRIM24 ENC1 SUCO KLK5 MIB2 ASF1A CDC42 CCS XKR3 SOWAHD CCP110 EIF4G1 NR3C1 SEPHS1 HDAC6 FAM114A1 FADS2 SYVN1 CYB5A YKT6 ALG2 TCEA1 PPP1R15A HS3ST6 CDC20 SEMA5A KANSL2 CABYR MFGE8 ATXN7L1 BAMBI NECAB2 CLEC10A IL15 PDZD8 IMMP2L PPP1R13L HDAC9 IGF1R CXXC1 VPS26C TRH ALKBH2 CDK12 BCL2L2-PABPN1 PRR29 LDLR GTPBP2 DOCK4 U2AF2 RPL23A COASY TBX22 MGMT TRIM47 TAB1 PPAN-P2RY11 SON PRKRA CMKLR1 ERBIN ATG13 USP47 MT-ND4 SAP18 KLK11 MYCL RTEL1 TNNT2 NECTIN1 GTF2IRD1 BLMH IP6K2 CBL FGFR1OP2 ZNF518B UST DHRS9 ATP11C MPND NCOA2 SLC25A1 COPB1 ASGR1 AKR1C2 TRMT2A C2CD2 UXT ZNF821 TRAF3IP2 PKNOX1 STX18 DBI GRIPAP1 PDXDC1 APTX DIS3L2 SLC2A14 ACIN1 ANKRD26 RYK RAB5B SHBG NDEL1 SSX2IP SQSTM1 ADAM15 SRPK3 CHD3 EIF4G2 STK3 MAEA ELAC1 ANO1 RRP1 C16orf95 ARL13B DUSP4 EPB41L3 ANAPC5 GPX4 ROPN1 UIMC1 RUNX3 NFAT5 CDX2 DHX58 HLA-DQB2 MAPK8IP3 SYNGR1 IGSF9 SEC22A GHRL LSS SP140L CRMP1 TACR1 IGSF8 ODR4 CERKL GALNT2 PHLDA1 LPAR1 ZNF383 AVEN CFAP410 ZNF510 ELOVL7 LKAAEAR1 TIMM23B CHD9 UBE2L6 SRGAP2 PDZRN3 CD44 CDC42BPG PROSER2 HOXD10 ZFYVE16 TBC1D2 SPEN CCDC74A SLC25A14 PARVB TNFSF10 ING2 ZNF184 NRBP1 AK2 ENTPD6 TRIM26 AIFM1 KGD4 SATB2 PHKG2 MACF1 RGL1 PID1 PHOX2A SCRN1 SLC7A8 SUPT3H GSPT1 TESC RGN INTS12 EMC7 ZNF287 PHF20L1 CCT5 RSPO4 INTS14 NPTX2 PSMB9 PKN3 SIGLEC1 CMTM8 DYNLL1 SPINT2 EXOC7 SERTAD2 CGB7 SCNN1G SOCS1 CFH MPO LTB4R2 KMT2B UBE2S OXR1 TMEM59 CAPN2 MYBBP1A NOP14 ALS2CL NFATC2 SMUG1 SEC16A LRG1 NLRP1 NEDD9 EPN2 ENPP6 MAPK13 P2RX1 VRK3 TMPRSS5 SPATA13 TSEN54 CHMP2A TRAPPC9 CCDC149 FASLG MARK3 ZFP64 SHISA4 NDUFA3 BMP7 NFASC GDF15 AHCTF1 NCAPH2 TMEM160 CALCRL NDRG4 ZNF211 LARGE1 ZNF561 METTL26 ASPH EDARADD ASB13 SETD1B TMEM198 GPN1 ATP1A1 SMDT1 CEACAM19 SEC61B SOX13 VAV1 TCF7L2 TRMT1L CCNL2 JSRP1 MAP7 VWA2 SEPTIN8 HSPA12B PBX1 B4GALT4 SLC12A6 DUSP6 CPSF6 CDH1 VGLL4 KRTAP5-2 MND1 GUCD1 CHPF2 ZCCHC17 TMEM240 HIGD1B VAMP1 SDHD CCDC27 TTC7A NDRG2 TMEM114 POLR2C ACAP3 ALDOA DNAJC4 GDI1 RBPMS2 CRELD1 STX5 REG4 RBM4 SEH1L TOP1MT SRSF10 PRMT8 SYNE2 MAGEA3 PEG10 KCTD21 DLG3 ZBED8 PCMTD2 GBA1 RPA2 ST8SIA5 ASTN1 TMEM121B GSTK1 LILRA1 H2AZ2 CAPRIN1 KLHDC4 NAA10 DUS3L UBXN11 COX8A FAM89B ZNF707 ITSN2 ANXA4 ASCC3 THBS3 ZC3H6 UCKL1 DYRK1A DALRD3 ZNF398 CAPS DEPDC5 DCTN3 APBB1 CYP4B1 CAPRIN2 LTAP1 ZFR2 PRDX2 SEMA6D PLA2G15 CCDC57 BLCAP SRGAP3 APCDD1 NIPAL2 ZNF552 RAD23B RPAIN TNIP1 CHTOP SETDB1 LDLRAD4 QSER1 NOVA2 PLEK2 GMPPB PSD4 TNRC6C KCNJ14 NAA60 SLC33A2 RNF121 FAM193B TMBIM6 HSPBAP1 CREM STAT5B HDIP1 NGLY1 DAPK1 SLC4A11 MSANTD4 N4BP2L2 DHRS3 SNRNP200 LIAS ACACA ADAR MSC CHI3L2 ACBD3 SYT17 MXRA5 CD1C ABHD14B NTMT1 SLK UBN1 MEIS2 ZNF607 ROPN1B MED19 ZBP1 ALDH3B1 NMT1 C12orf76 HNRNPAB KAZN QTRT2 MGRN1 LRRC8D TMCC2 SETDB2 TEX10 TSNAX SKAP1 ZNF625 PDLIM7 PMF1 THBS4 AFAP1L2 DPH3 ELF5 TPI1 MED11 VPS36 ACO2 GLYCTK PLEKHN1 NF2 ZNF738 PAFAH1B2 TCEAL7 DERL1 SAP30L SPECC1L HNRNPM GTF3C2 SCN1B DOP1A CARF TH CACNB3 NKIRAS1 MAP1A FLNB DONSON CTTN LARP1 ZDHHC11B STK24 TMTC2 PYGL TRAPPC12 ENTPD4 NUDC ICAM3 TCEA3 ERF APLP1 FGF13 PPP4R1 ZMYND8 CNTNAP5 ATXN2L JADE2 TGFB3 QSOX1 CFAP65 APOLD1 MAN1C1 DICER1 DAB2IP ACSF2 EPC2 KDM1A LOX ASAH1 PCSK2 SLC37A3 CBFB ACP7 PSMD1 UBE2E3 SLC9A3 STK25 INS-IGF2 IKZF3 ARRB1 P4HA1 ZBTB7A REN ADK HMBOX1 PI4K2A ADAMTS2 RTN4 RAD52 FLII MYCBP2 SEC31A ABI3 SLFNL1 GAS7 RRBP1 BAX TRPC7 CDK13 R3HCC1 FUS HDAC5 SRP68 ACOX1 SCAF1 ATP2C1 UBXN2A NAGK TCF15 IFIT5 ZBED1 OTULIN MBD1 ZFAND6 PTPN13 FAM111A PUF60 KRT13 EFS EOLA1 COLEC11 PFDN6 FAS HCRTR1 TMBIM4 ZHX2 CTDSP1 SPP1 B3GNT2 CD300LF POU2F2 DLGAP1 DUSP15 DPF1 SLURP2 CCDC25 MPPED2 PLSCR2 MPC2 MAP3K3 TROAP ADIRF NUP153 KLF3 LIMCH1 RDH8 ZNF197 RIOK1 TMEM205 GRAP HIP1 SFTPA1 LHFPL2 MAP7D3 NEK4 IRF8 HBQ1 MAZ LCAT DAP ZNF573 TXNDC12 CNP ZNF407 KAT8 MTARC2 FAM161B MSH6 CFAP144 ZNF138 ZNF268 GCA TMBIM1 UBTF SPHK2 SERPINF2 GIMAP6 PAX6 ECSIT FBXO4 ARFGAP3 PCK2 LAMTOR5 REV1 SHANK2 TMEM234 CLIC1 CUL4A C8orf82 ACE GPR83 ERICH5 NME2 FNBP1 FBXO34 PTPN5 ABCC11 NELFCD RALGDS TMEM41A RPP14 PLD1 PIP5K1C YTHDF2 SORBS1 MADD ATAT1 ITFG1 MYG1 FUT1 STX16 MECP2 DDR1 PIM3 PLXNA2 CYP4F3 RWDD4 JUP GIMAP1 PDE1C KREMEN1 GSTM4 ACSL5 DPM2 NBAS ARHGEF19 AGPAT2 EHBP1 ASCC2 PLAC1 HIVEP2 SP7 C1orf53 VCAN CCNK CIB1 SUCLG2 NOL3 GPR35 ZNF692 MCFD2 RPE DTNB SEMA4G KIFAP3 HAX1 AOPEP INSR DEDD2 MAP3K4 NUBP1 ZDHHC9 TGM2 BRD2 PVALB CEP350 ZNF331 NEK1 ADAM28 HNRNPK THUMPD3 SEC63 CHCHD10 PHACTR4 DDRGK1 ZNF296 GOLGB1 HTATIP2 H2BC15 CCDC102A CLDN19 FBXO11 GABPB1 ZNF841 CUEDC2 EMG1 C21orf91 TRPS1 EGLN2 MCF2 PHF2 SAXO6 FANK1 PSD3 MAN2C1 NR2F2 HOXD3 ZNF226 ISCU ZBTB22 RBP4 SYNJ2 LAD1 COL24A1 SRPX ZNF230 CDC14B AP2A2 RABGEF1 HEBP1 ARHGEF11 PLXNA3 WWP2 ITGB2 AHCY AGR3 TRMT10C GALNS POSTN GFPT1 CD19 ST6GAL1 DDB2 HOXB8 MTF2 SERPINB6 KMT5B CLASRP B4GALNT3 ACYP2 GTF3C5 NRK PIK3R3 CYLD CHP2 INPP5D ANKRD50 GFRA2 EIF2A EWSR1 ANKRD16 GRAMD1A ZBED5 FJX1 SFN MDM4 IL11RA PSMD3 TNFSF12 PRRT3 ORMDL3 EED IL1RAP ZNF875 APC AHSG KLHL13 BCAP31 CSTF2 PTPMT1 TK2 ARL17A TRIP10 PODNL1 MPZL1 TXNRD2 FARSA NBL1 ADGRD2 EML4 SMAD6 LAMA5 WDPCP ZNF507 TRMT112 TRIM52 ELMOD3 ITPRIP SCARB2 PPP2R5A OSGIN1 PBLD DOC2B RARG PEX13 SEMA7A KIAA1671 RCOR3 OGG1 ELF3 RBM15 HPGDS STYXL1 PGRMC1 NFATC1 EIF6 PLCE1 NAGS EEF1D AMT PIWIL3 TMCC1 FOXP1 RAB34 CSF2RA MPDU1 SLC17A5 LILRA2 WDFY4 GALC GYS1 OTULINL DZIP1 CYP3A43 DGLUCY NDUFAB1 TSPAN4 CRLS1 FHIP2A PCDHA3 PAXX HAPSTR1 BMP3 HFE SIK1 CUL2 RAB38 TJAP1 WDR20 ZNF213 RFC2 TP63 FXYD6-FXYD2 KLF6 ADORA1 DIXDC1 PRMT1 DNAJC5G TP73 TTLL2 DCXR LAYN ASPG MYO1E ENTPD1 VTI1A CDK2AP1 TINF2 BPTF CLDN4 UBAP1L NGEF IRF3 CEP70 RPL5 SLC49A3 PRR14 C1QTNF1 MIA TSPO GART MARCHF6 LYSET PAMR1 CES3 TRIP12 ECHDC1 SEZ6L2 RRAS ZNF627 TWIST2 ROBO1 COL8A1 ZDHHC11 IKBKB PAG1 OSR1 PTCD2 CACNB1 FUNDC1 SMPD1 ZNF639 ZNF253 MDH2 B9D2 ACKR5 RNF146 SLC26A9 ACYP1 ZNF3 ACVR2A PTPRS CCDC137 EHMT2 BTN3A3 FAM107A DMAC2 MGST3 SKP2 PLOD1 TPSD1 MRPL17 ZNF83 TEAD3 VPS29 EPB41L1 KDM5A OPTN TMIE TPGS2 AASDH PCDH18 KLHL36 VEGFA TIMM13 TEX38 WDR48 CKAP2L SAMD4B BAZ1B CNPY4 ZNF208 PTPN6 ZNF254 SPIDR PKP4 SMIM19 TEX30 SNX1 XKR9 VWA5A LYPD3 SUOX TJP1 PTMS PPP3CA PRKCSH MGA WEE1 TRAPPC6A NIPAL3 PCDHGC3 DLGAP4 TRIB2 SMIM20 TMEM25 LZTS2 CZIB DNAJB11 CSF1 MKNK2 NR4A2 NR2C2 POU3F1 HNRNPF NOTUM CYTH1 OGFOD3 HSPB9 WBP1 RGS19 SPRTN DSG2 PIMREG KIF3B TNIK RBPJL FAM168A CD320 ZNF582 RNF4 PKM SFT2D2
Column: Table_3.XLSX-up_M_vs_V-Unnamed_10
Caption: the percentage of alteration. The calculating formula was provided in the Supplementary Tables S2, **S3**  Click here for additional data file

Genes (6): ELP1 ATP6V0C STUM KYAT1 CPT1B INS
Column: Table_3.XLSX-up_M_vs_V-Unnamed_20
Caption: the percentage of alteration. The calculating formula was provided in the Supplementary Tables S2, **S3**  Click here for additional data file

Genes (38): PAX2 GDF15 FOXJ1 NFAT5 PLD1 LAMA5 TGFB3 GSTK1 ENG BMP7 SMAD6 MAPK3 SMAD7 RGMA SMG9 AKR1C2 VDAC1 ELF3 B9D2 PTCH1 SCARB2 ACVR2A CHTOP UBE2D3 BMP3 DHRS9 ZFYVE16 HFE KRT3 LZTS2 TP63 VEGFA ACE PLXNB2 SPECC1L NAA10 OSR1 ANXA4
Column: Table_3.XLSX-up_M_vs_V-Unnamed_47
Caption: the percentage of alteration. The calculating formula was provided in the Supplementary Tables S2, **S3**  Click here for additional data file

Genes (78): AKAP5 ADH4 IL17RD GABPB1 CCL8 APOBEC3A MME OR56A1 BRWD3 VAMP7 SLCO4C1 RUNX2 TFF1 IRX2 POGLUT3 FOLH1 SOX2 CTXN1 MKX KCTD9 GPR18 MT1A TBCK EPHA7 NUFIP1 SACK1D OSM HSD17B6 PRKCSH GOLGA8N PGAP4 SLC35F2 GNA12 OR4F17 MAGEB2 FABP4 PLP1 S100A9 DNAI7 RAP1A PLAUR RPS6 SORBS2 MUC7 TRPV1 TNFRSF12A IFNA2 SELE PTGS1 PARD3B FGF18 NXF3 MMP12 TNFAIP6 CSTA ARG1 ZEB2 KLHL32 PRKN MMP3 PSAT1 HAL TXNDC8 KCNAB1 MFAP5 IL7 CNKSR2 CDKN3 FPR2 TOPBP1 LRRN1 FCGR3A PSPC1 UNC79 CD53 LONRF3 MUC19 ITLN1
Column: Table_3.XLSX-down_M_vs_V-Unnamed_10
Caption: the percentage of alteration. The calculating formula was provided in the Supplementary Tables S2, **S3**  Click here for additional data file

Genes (62): ALG9 JAML KYAT3 DEFA1B CDCP2 DYNLT2B BABAM2 SQOR HIKESHI C20orf204 ARPC4 SCUBE3 VKORC1 PDGFRA LIPT1 TBC1D7-LOC100130357 PRG2 CIBAR1 STUM ZNF559 SAXO2 WHRN PRAMEF18 NBPF20 INS BKGD NPIPB2 ZNF724 AQP1 DGLUCY ATP6V0C RUBCNL MRC1 SNORC ANXA8L1 ZNF37A CALM2 KYAT1 JCAD LOC101059915 ZNF174 MRPL58 ELP1 FAM222B HNRNPH2 ATP5MC2 NPIPB13 TSPOAP1 CACNB4 ALDOA ZFP91 DISC1 SINHCAF ZNF544 GATD1 CYBC1 SPECC1L GRAMD2B HDGFL2 SGSM3 CPT1B DMAC2
Column: Table_3.XLSX-mRNA_ExpressionLevel_Flag_pass-Alias_Gene_symbol; Table_9.XLSX-Sheet1-Unnamed_16; Table_2.XLSX-mRNA_ExpressionLevel_Flag_pass-Alias_Gene_symbol
Caption: the percentage of alteration. The calculating formula was provided in the Supplementary Tables S2, **S3**  Click here for additional data file

Paper: PMC9251069 (part 1 of 2)
